Gene lists read by software from the paper's tables and supplementary files (Rummagene). Names were converted to human gene symbols, whatever the organism studied; row order is not kept.

Genes (5): GBA1 LRRK2 PARK7 POLG SYNJ1
Column: 702_2024_Article_2811.nxml-Table_2-Unnamed_0

Paper: PMC11735587
